Paper: PMC12265876
Gene lists read by software from the paper's tables and supplementary files (Rummagene). Names were converted to human gene symbols, whatever the organism studied; row order is not kept.

Column: PCMR-38-0.nxml-TABLE_1-Unnamed_0
Genes (17): ABRAXAS1, BCR, DNMT1, FGF23, FGF6, FLT4, HNF1A, KDM5A, MDC1, MDM4, NCOR1, PAK1, PIK3C2B, POLE, ROS1, RUNX1, TET1
